Paper: PMC8048084
Gene lists read by software from the paper's tables and supplementary files (Rummagene). Names were converted to human gene symbols, whatever the organism studied; row order is not kept.

Column: 12864_2021_Article_7581.nxml--Unnamed_2
Caption: Breast cancers may be classified into subtypes bases gene-expression signatures [5**2**]  Drugs to which breast cancer subtype(s) in TCGA samples were predicted to be sensitive. The lowest predicted ln (IC50) values among the subtypes are in boldTargetDNANAMPTBIRC5TOP2NMT1BCL2mTOR
Genes (5): BCL2, BIRC5, NAMPT, NMT1, TOP2A

Column: 12864_2021_7581_MOESM1_ESM.docx-0-Target
Caption: and predicted IC50 values (both ρP ≥ 0.4 and ρs ≥ 0.4). The top **1**  Additional file 1: Table S1. The 10 most predictable drugs. Table S7. TCGA tumor types and sample size (A) and summary statistics for the distribution of the number of cancer cell lines per drug across the 573 drugs for each cancer type separately (B). Table S8. Main parameters of the GA/KNN algorithm used for the analyses of all datasets. Table S9. Training and testing performances for various combinations of k and d. Table S10. Comparison of training and testing performances between two independent runs with 100 and 1000 runs, respectively
Genes (5): BCL2, DOT1L, MDM2, TOP1, TP53

Column: 12864_2021_7581_MOESM2_ESM.xlsx-all_count_20more-Gene
Caption: For each of the top **2**  Additional file 2: Table S2. Drugs for which predictive genes were selected in more than 20 of 100 predictive gene sets
Genes (531): A4GALT, AASS, ABCA1, ABCA4, ABCB1, ABCB5, ABCC1, ABCC2, ABCC3, ABCG2, ABHD2, ABI3BP, ABL1, ABLIM2, ABLIM3, ABO, ACAP1, ACE, ACHE, ACP5, ACSS1, ACSS3, ACTG2, ADAM23, ADAMTS9, ADAMTSL4, ADCY5, ADK, ADM, ADORA2A, ADRA1B, AFAP1L2, AGAP2, AIF1L, AIFM2, AIG1, AKR1B1, ALDH1A3, ALDH3A1, ALDH3B1, ALDH7A1, ALK, ALPG, ALPK3, ALPP, ALS2CL, AMZ1, ANKLE1, ANKRD1, ANKRD6, ANXA2, ANXA4, ANXA5, AOC1, APOBEC3C, APOBEC3G, APP, ARHGAP20, ARHGAP29, ARHGAP32, ARHGAP8, ARHGEF26, ARL4A, ARPC1B, ARRB1, ARSD, ARSJ, ARTN, ASB4, ASPH, ASPHD1, ATP11A, ATP1B1, ATP8B1, AXL, B3GALT5, B4GALNT4, B4GALT6, BAIAP2, BCAM, BCAR1, BCAR3, BCL11A, BCL2, BCL2A1, BCL2L1, BDNF, BEX5, BLMH, BLVRB, BMP4, BRI3, BRSK1, BST2, BTG2, C11orf52, C19orf33, C1QTNF6, C1orf226, CABYR, CAPRIN2, CAST, CAV1, CCDC198, CCDC28B, CCDC9B, CCND3, CD276, CD38, CD44, CD69, CD9, CDC50B, CDH6, CDKN1A, CDKN2C, CEACAM1, CEACAM5, CEACAM6, CEBPD, CELSR1, CEP170B, CERCAM, CFAP300, CGN, CISH, CKAP4, CKMT1B, CLCF1, CLDN3, CLIP4, COL18A1, COL23A1, COL27A1, COL4A6, COL6A1, COL7A1, COL9A2, COPS3, COQ3, CORO1A, CPEB2, CPLANE1, CPM, CRACDL, CRYL1, CSF1, CST1, CST6, CTSA, CTSH, CTSL, CTSZ, CUEDC1, CXCL3, CYFIP2, CYP4F11, CYTIP, DAPK1, DBN1, DCBLD2, DCDC2, DNAH9, DNMT3B, DNTT, DOK5, DPY19L2, DUSP6, EBI3, ECHDC3, EDA2R, EFNA5, EGFR, ELF3, EMP1, EPB41L1, ERBB2, ERRFI1, ETV4, EVA1A, EVA1C, EVC, FCGR2A, FCN1, FGFBP1, FGFR2, FGR, FKBP10, FLT3, FLVCR2, FN1, FOXA1, FSTL1, FXYD3, G0S2, GALM, GALNT3, GAS1, GAS6, GCLC, GDPD3, GJB1, GJC1, GLB1L2, GPER1, GPR15LG, GPRC5A, GPX3, GPX8, GRAP, GRB14, GRB7, GRHL2, GSTP1, H4C8, HCAR1, HELZ2, HLA-B, HOXB8, HRCT1, HTRA1, ID1, IER3, IFI27, IFI30, IFITM3, IGF1R, IGF2BP1, IGFBP2, IGFL4, IL13RA1, INSYN1, IQGAP2, ITGA3, ITGB4, ITPRIP, KCNC3, KCNJ15, KIT, KRT16, KRT18, KRT23, KRT5, KRT8, LARP6, LAT2, LAX1, LBH, LCN2, LCP1, LDLRAD4, LEF1, LGR6, LIMA1, LIN28A, LIPH, LITAF, LMCD1, LOXL4, LPXN, LRP2, MAG, MAL2, MAP3K8, MAPK12, MARCKS, MATN2, MCL1, MDGA1, MDM2, MERTK, MET, MFNG, MGMT, MGST2, MICB, MLPH, MNDA, MRAS, MT1H, MTHFD2, MTX3, MUC4, MUCL1, MYBL1, MYEOV, MYH10, MYH14, MYL9, MYOF, NABP1, NAMPT, NCAM1, NCEH1, NEBL, NIBAN1, NINL, NNMT, NOTCH1, NQO1, NR0B1, NREP, NRN1, NT5E, NUAK2, OSMR, OXTR, P2RY2, PALM3, PAWR, PCBP4, PDE11A, PDGFRA, PGAP4, PGD, PHACTR3, PHLDA1, PIK3CG, PIM1, PITPNM3, PKD1L2, PLAU, PLBD1, PLCB4, PLCD3, PLEKHA5, PLEKHO1, PMEPA1, PON2, PPFIA3, PPFIA4, PPFIBP2, PPIC, PPP1R14C, PPP1R14D, PROK2, PRRG1, PRSS23, PSAT1, PSG1, PSTPIP2, PTCHD4, PTGR1, PTHLH, PTK6, PTPRJ, PXDC1, PXN, PYGB, PYGL, RAB31, RAB36, RAG1, RARRES2, RASA3, RCSD1, RGL3, RGS17, RHEX, RHOD, RHOF, RHOU, RPL22L1, RPS27L, RRAD, S100A10, S100A11, S100A16, S100A6, S100A7, S100A8, SCEL, SCNN1A, SCNN1B, SDC4, SEC11C, SEMA3B, SEMA4A, SERPINB10, SGMS2, SH2D4A, SH3BP1, SHISAL1, SLAMF7, SLAMF9, SLC16A7, SLC18B1, SLC25A21, SLC2A1, SLC2A3, SLC2A6, SLC35D2, SLC35F2, SLC35F3, SLC38A5, SLC39A8, SLC43A3, SLC46A3, SLC47A1, SLC6A20, SLC7A11, SLCO3A1, SLFN11, SMIM14, SMURF2, SNCG, SOCS2, SOD3, SORL1, SOX13, SOX2, SPATA18, SPRY2, SPRY4, STAT5A, STK32A, STMN3, STX3, SULT2B1, SV2A, SYCE1L, SYCP2, SYNE1, SYNGR1, SYTL2, TAGLN, TBC1D2, TBC1D9, TCEAL4, TCF4, TFPI, TGFB2, TGFBI, TGFBR2, TGFBR3, TGIF2, TGM2, THBS1, THNSL2, TIAM1, TIMP1, TIMP2, TIMP3, TIMP4, TINAGL1, TJP1, TJP3, TMC5, TMC6, TMEM139, TMEM156, TMEM216, TMEM45B, TMPRSS2, TMSB15A, TNF, TNFRSF11A, TNFRSF14, TNFRSF1B, TNFRSF6B, TNFRSF9, TNFSF13, TNFSF15, TNNC1, TNS1, TOR4A, TP53, TPD52L1, TPSD1, TRAF3IP2, TRIM16, TRIM22, TRNP1, TRPM4, TRPS1, TRPV6, TSPAN1, TSPAN4, TSPAN8, TSPYL5, TXNDC5, TXNRD1, TYMP, UBA7, UCN2, UGDH, UGT1A1, UGT1A10, UGT2B7, UPK2, VAMP5, VAV2, VAV3, VCL, VIPR2, VMP1, VNN1, VSTM2A, WASF1, WDFY2, WFS1, WWC2, WWTR1, XAF1, YAP1, ZDHHC11, ZDHHC2, ZFP36, ZFYVE28, ZIC2, ZNF141, ZNF177, ZNF185, ZNF22, ZNF286A, ZNF350, ZNF382, ZNF439, ZNF467, ZNF518B, ZNF600, ZNF610, ZNF649, ZNF655, ZNF675, ZNF703, ZNF711, ZNF793, ZNF85, ZSCAN18, ZSCAN31
